Paper: PMC3651386
Source: Rummagene, which extracts columns of genes from supplementary tables. Genes are given as human symbols even where the study used another organism, and not in the table's order.

Column: 1710-1492-9-4.nxml--Gene
Caption: performed in triplicate using the following cycling conditions: 50°C for 2 mins, 95°C for **1**  Quantitative PCR primer sequencesGAPDHPPIAACTBDDIT3XBP-1sXBP-1uORMDL1ORMDL2ORMDL3BCL6CCL2CCL5CSF2IL12AIL13RA1ADRB2VEGFAIL23A
Genes (16): ORMDL2, ORMDL1, CCL2, ADRB2, ACTB, VEGFA, GAPDH, PPIA, CSF2, IL12A, IL13RA1, DDIT3, CCL5, BCL6, ORMDL3, IL23A

Column: 1710-1492-9-4-S1.pdf-0-ADIPOQ
Caption: each, were used: Human Cytokines & Chemokines and Allergy & Asthma (see Additional file **1**)  Additional file 1Genes analyzed by PCR array  Click here for file
Genes (37): CCL11, CXCL13, CCL5, CCL22, CCL21, CSF2, C5, CXCL12, CSF3, BMP7, GPI, CXCL10, FASLG, CSF1, CXCL9, CCL3, CXCL16, CNTF, BMP2, CCL7, CXCL11, CXCL5, CCL8, CCL18, BMP4, CCL19, CCL2, CCL24, CCL1, CXCL2, CCL17, CCL13, CCL20, BMP6, CX3CL1, CXCL1, CD40LG

Column: 1710-1492-9-4-S1.pdf-0-ADAM33
Caption: each, were used: Human Cytokines & Chemokines and Allergy & Asthma (see Additional file **1**)  Additional file 1Genes analyzed by PCR array  Click here for file
Genes (37): GATA3, CCL2, CCL26, IFNGR2, CCL5, EPX, CLCA1, FCER1A, CRLF2, CSF3R, BCL6, CCL17, CCL22, CCL11, CCR8, AREG, CPA3, CLC, PTGDR2, IFNG, ARG1, CD40LG, ICOS, ALOX5, ADRB2, CCL8, IL10, CHIA, CCL24, FOXP3, CHI3L1, IL12A, CCR4, CMA1, CYSLTR1, CCR3, CSF2

Column: 1710-1492-9-4-S1.pdf-1-IFNG
Caption: each, were used: Human Cytokines & Chemokines and Allergy & Asthma (see Additional file **1**)  Additional file 1Genes analyzed by PCR array  Click here for file
Genes (39): IL23A, IL2, IL17F, IL18, IL5, IL13, IL1A, IL15, IL1RN, IL9, IL6, IL12A, IL16, NODAL, PPBP, MSTN, IL7, IL12B, SPP1, LTA, IL22, LTB, LIF, IL3, IL27, CXCL8, TNF, IL4, IL10, MIF, OSM, TGFB2, IL11, IL21, IL24, TNFRSF11B, THPO, IL17A, IL1B

Column: 1710-1492-9-4-S1.pdf-1-IL13
Caption: each, were used: Human Cytokines & Chemokines and Allergy & Asthma (see Additional file **1**)  Additional file 1Genes analyzed by PCR array  Click here for file
Genes (39): MRC1, PRG2, TBX21, RORC, IL5, IL21, SATB1, IL33R, MMP9, IL3, IL3RA, IL4R, RETNLB, PDCD1, IL13RA2, STAT6, LTB4R, POSTN, RNASE3, KITLG, IL13RA1, STAT5A, IL25, RNASE2, IL17A, PMCH, KIT, MAF, IL33, PPARG, IL31, IL17RB, IL18, IL5RA, IL9, IL4, SIGLEC8, IL2RA, MS4A2
